Paper: PMC5108746
Source: Rummagene, which extracts columns of genes from supplementary tables. Genes are given as human symbols even where the study used another organism, and not in the table's order.

Column: 40064_2016_Article_3655.nxml--Gene_symbol
Caption: PPI networks were established by Cytoscape software including **3**  Degree of each hub node in the PPI networkPOMCNPSESR1BDNFBCL2PTEN, ARHDAC2, MAPK3AVP, CRHCOMTHTR2A, ACTB, DPYD, MT-ND1, DRD2CCK, HTR7
Genes (6): BCL2 BDNF COMT ESR1 NPS POMC
